Source: Rummagene, which extracts columns of genes from supplementary tables. Genes are given as human symbols even where the study used another organism, and not in the table's order.

Genes (12): ACKR2 C2 C3 C4A C5 C6 C7 DIO2 DIO3 MAB21L3 PLEKHM1 UBA7
Column: 42003_2022_3001_MOESM5_ESM.xlsx-Fig_8-Unnamed_1
Caption: number of mice in each group. The source results are shown in Supplementary Data **3**  Supplementary Data 3

Paper: PMC8758719
